Source: Rummagene, which extracts columns of genes from supplementary tables. Genes are given as human symbols even where the study used another organism, and not in the table's order.

Genes (12): CD8A HLA-C ICAM1 HLA-A TYRP1 CEBPB PLAAT2 CALHM1 TTYH3 OCSTAMP IFITM1 HLA-B
Column: Table_1.docx-0-Gene
Caption: Japan. The primers used were designed and purchased from Sangon Biotech (Shanghai, China) ( **Supplementary Table 1**)  Click here for additional data file

Paper: PMC8051586
